Paper: PMC11880316
Source: Rummagene, which extracts columns of genes from supplementary tables. Genes are given as human symbols even where the study used another organism, and not in the table's order.

Column: 41598_2025_Article_91764.nxml-Table_5-Benchmark_functions
Genes (5): F10 F12 F9 F11 F8
